Paper: PMC10772821 (part 1 of 5)
Source: Rummagene, which extracts columns of genes from supplementary tables. Genes are given as human symbols even where the study used another organism, and not in the table's order.

Column: mmc2.xlsx-Supplementary_Table_S2-Unnamed_1
Caption: Supplemental Table S2
Genes (141): IL2RG LYZ ADCY7 IL7R RHOH LGALS9 CD247 CD37 RABGAP1L GZMK MICAL1 LST1 MNDA HLA-F NKG7 P2RY14 CLEC4A HLA-DRA MAFB GMIP IL32 GZMH HCK PVRIG SAMHD1 NFKBIA IL18RAP HLA-G NCKAP1L SELL CD27 CD69 HLA-DPA1 FGR CD74 CD53 CD300A TAP1 HLA-DMA EVI2B FYB1 MYO1F LCK ITGB2 BCL2A1 S100A8 ARHGDIB PTPRE TGFB1 IL10RA PSTPIP1 CD48 TCIRG1 PLEK SELPLG HLA-DPB1 LAPTM5 LPXN LAIR1 ZAP70 LCP2 TNFAIP3 LSP1 IFI30 MFSD1 ADAM8 IL4R PTPRCAP GIMAP4 TYROBP HLA-B VAV1 CD52 CLEC2B HCLS1 CORO1A LILRB2 SRGN TRAF3IP3 PRF1 PTGER4 GPR65 GMFG LILRB1 SLA CCDC69 GZMB AOAH MSN CD3D NCF2 CSTA ARHGEF6 VNN2 GBP1 RHOG IRF8 RGS1 ITGA4 ITGAL KLRB1 GBP2 DOCK2 LTB CCR7 TPP1 FGL2 FCER1G GIMAP6 PTGER2 TNFRSF1B S100A9 TPST2 RASSF2 CCL5 WIPF1 GLRX CD302 CTSS KLRK1 LY96 CASP1 RAC2 BIN2 GNLY HLA-E IKZF1 ARHGAP15 RNASE6 PTPRC ALOX5AP NCF4 FLI1 SH2B3 EMP3 RAB27A CD2 CYBB IL2RB ITK CST7

Column: mmc2.xlsx-Supplementary_Table_S2-Unnamed_2
Caption: Supplemental Table S2
Genes (38): HSPA5 IFNA8 HSP90AA1 PDIA3 HSPA2 IL10 HSPA6 ANXA1 HSPA8 HSPA12B IFNA13 IFNE CALR HSP90B1 IFNA10 HSPA1A IFNA17 IFNA4 IFNA1 IFNA6 HMGB1 IFNA16 HSPA13 CXCL10 IFNB1 HSPA14 HSPA4 IFNW1 HSPA12A HSPA1B IFNA14 IFNA2 HSP90AB1 IFNA21 IFNA5 TGFB1 HSPA9 IFNA7

Column: mmc2.xlsx-Supplementary_Table_S2-Unnamed_3
Caption: Supplemental Table S2
Genes (44): TNFRSF4 IL12A CD70 MICA TNFSF14 CD58 CD2 SLAMF1 TNFRSF25 IL12B CD226 CD3E CRTAM SLAMF9 CD3G TNFSF9 CD27 CD40 CADM1 CD40LG SLAMF7 ICOS ICOSLG MICB TNFSF15 TNFSF8 RAET1G KLRK1 TNFRSF9 CD247 TNFRSF18 SLAMF6 TNFSF18 CD48 TIMD4 HAVCR1 CD3D SLAMF8 IL2 TNFSF4 CD28 RAET1E TNFRSF14 TNFRSF8

Column: mmc2.xlsx-Supplementary_Table_S2-Unnamed_4
Caption: Supplemental Table S2
Genes (47): PDCD1LG2 TNFSF15 TNFSF9 CD160 CD86 CD244 CD28 CD70 CD80 HAVCR2 CD44 CD276 TNFRSF18 VSIR LAIR1 TNFRSF14 LGALS9 IDO1 IDO2 ICOS CD200R1 TNFSF4 CD48 CD40LG ICOSLG BTNL2 NRP1 TNFRSF9 TIGIT BTLA TNFRSF25 CTLA4 CD40 PDCD1 CD274 TNFSF14 ADORA2A TNFRSF8 LAG3 TNFSF18 CD27 CD200 TNFRSF4 TMIGD2 HHLA2 VTCN1 KIR3DL1

Column: mmc2.xlsx-Supplementary_Table_S2-Unnamed_5
Caption: Supplemental Table S2
Genes (20): HLA-DQA2 HLA-DRB5 HLA-C HFE HLA-DQB2 HLA-B HLA-A HLA-DRB1 HLA-DOB HLA-DPA1 HLA-DQB1 HLA-DMA HLA-DOA HLA-G HLA-DQA1 HLA-DMB HLA-DPB1 HLA-E HLA-DRA HLA-F

Column: mmc2.xlsx-Supplementary_Table_S2-Unnamed_6
Caption: Supplemental Table S2
Genes (39): FN1 CD84 CYBB CCL7 ME1 FDX1 CD68 CTSK GPC4 DNASE2B EMP1 HS3ST2 CD163 ANOS1 SCARB2 MARCO PCOLCE2 APOE SULT1C2 ATG7 PTGDS SGMS1 COL8A2 MSR1 GM2A CXCL5 CHIT1 MS4A4A LGMN RAI14 GPNMB BCAT1 TM4SF19 CLEC5A SCG5 CHI3L1 MMP9 COLEC12 FUCA1

Column: mmc2.xlsx-Supplementary_Table_S2-Unnamed_7
Caption: Supplemental Table S2
Genes (36): SLC25A37 HPSE CXCR2 CRISPLD2 SIGLEC5 SELL KDM6B TRANK1 FCGR3B PADI4 MNDA FPR2 CEACAM3 PDE4B BST1 MGAM TECPR2 FPR1 CREB5 ALPL KCNJ15 LILRB2 EVI2B MEGF9 CSF3R S100A12 CD93 TNFRSF10C CYP4F3 DYSF FCAR HSD17B11 G0S2 NLRP12 MME SLC22A4

Column: mmc2.xlsx-Supplementary_Table_S2-Unnamed_8
Caption: Supplemental Table S2
Genes (40): PPARG TIRAP SCARB1 PTGES CCND1 IFIT3 IFITM3 ISG15 HMOX1 ANXA1 ITGA2 REL TLR2 OAS3 BST2 NOX1 PLA2G2A LGMN OAS2 CXCL9 MX2 PLA2G2D IFIT2 PLAT IL33 BLNK CD44 MX1 IL1RN TNFRSF12A AIM2 OAS1 IFIT1 ICAM1 RETNLB MMP7 CXCL10 PLAUR CD14 CD276

Column: mmc2.xlsx-Supplementary_Table_S2-Unnamed_9
Caption: Supplemental Table S2
Genes (119): LY9 FCRL5 LCK XCL2 PTPRC PVRIG SELL ARHGAP25 GPR18 IL10RA GLYR1 F5 CFH MZB1 CD53 CORO1A SH2D1A ARHGAP9 P2RY8 HCLS1 GPSM3 CFHR1 FCRL3 STAT4 CD86 GPR171 CCR7 ITK IKZF1 NLRC3 ITGA4 CD8A MAL ITM2C GIMAP4 PAX5 IL16 CSF2RB CD247 MFNG IL2RG CD52 IRF4 LAX1 STK10 HCST TCL1A SLAMF1 CD79A NCKAP1L IL7R ICOS PRKCQ CD3G CD3D MS4A1 CCL5 TRGC1 PIK3CD TRAT1 CD40 CD38 CD6 SASH3 DOCK2 FYB1 GIMAP7 CCR2 PTPRCAP RIPOR2 TNFRSF4 SIT1 CLEC2D TLR1 TBC1D10C KLRK1 THEMIS2 CD48 PARVG CYBB TBX21 CST7 DOK2 ACAP1 CD3E VAMP5 SELPLG MS4A6A TRAF3IP3 XCL1 ARHGAP15 CD27 KLHL6 KLRD1 PLEK INPP5D MPEG1 CD28 ARHGAP30 PAG1 GZMK PRKCB SLAMF6 IFFO1 NCF4 SIRPG LPXN IL2RB EVI2B GIMAP5 TIGIT DOCK11 LILRB1 LCP2 PLAC8 LAT CD2 GIMAP6 SPNS1

Column: mmc2.xlsx-Supplementary_Table_S2-Unnamed_10
Caption: Supplemental Table S2
Genes (70): GRSF1 TMPRSS6 ZNF282 HSDL2 NETO2 ADAT2 LAYN NDFIP2 KSR1 JAK1 CSF2RB SSTR3 CHRNA6 CD274 NFE2L3 ICOS ETV7 ZBTB38 BATF RRAGB TNFRSF4 RNF145 HS3ST3B1 AHCYL1 CADM1 LTA SOCS2 LEPROT ADPRH PTPRJ ENTPD1 CD177 CSF1 MAGEH1 TMEM184C NAB1 LAPTM4B IKZF2 IL21R TNFRSF18 NFAT5 NPTN SLC35F2 TMT1A GCNT1 VDR THADA ACP5 FKBP1A IL12RB2 CHST7 BCL2L1 ERI1 SSH1 CASP1 LY75 CTLA4 ACSL4 CTSC TRAF3 LIMA1 TFRC CHST2 IL1R2 CCR8 LAX1 IL1R1 ANKRD10 TIGIT HTATIP2

Column: mmc2.xlsx-Supplementary_Table_S2-Unnamed_11
Caption: Supplemental Table S2
Genes (206): CENPU SDC1 CPEB4 MAGOHB RGS8 SLC25A5 TUBG1 SNRPE NCLN MTHFD1 IMP4 NCEH1 RNF138 POLR3K MAPRE1 RNF41 JUNB NUDT1 MRTO4 PSMC3 F3 SNRPD1 SNRPA1 CKLF TRA2B TMEM130 EBNA1BP2 TUBA4A SRM CMC2 COX17 PPIH HAUS1 UAP1 FAM216A SMS SAR1B SPAG17 ID3 TPM3 SMC2 PLOD2 RPP40 CORO1C LSM4 NUP35 KRR1 NLN SNRPC HACD2 TPI1 MRPS28 TAGLN FBXO41 DYNLT1 PLAUR AIMP2 PHF19 TNFRSF12A RMND5B PA2G4 FARSB ZWILCH RUVBL1 KYAT3 USPL1 EMC1 SNRPB ALKBH7 MRPS16 RBM14 MT3 TPRKB NUP107 HMGN2 UBE2J1 GSTCD SNX17 SLC25A40 MRPL12 SKA1 MCM3 LSM3 PDAP1 GNG11 LOXL2 PSMD12 DUT SPRYD7 EMP2 ELOC SAR1A PGM2 WDR54 ERLIN1 CCT5 MCM7 DBNDD1 SNRPA ADAMTS1 PNN UMPS DCLRE1B WSB2 LMNB2 GLRX3 NUDT15 H2AZ1 HNRNPA2B1 GPLD1 PSMD2 POLE2 MRPL37 TPM2 FAM167A MSN VDAC1 CDK2 CPAP MCTS1 APOO NUP58 PAICS RAB3B WDR77 ENO1 VTA1 EIF4EBP1 FAM89B COTL1 HYLS1 FARSA WDHD1 MARVELD2 MT1F EIF4G1 BRIP1 LRRC40 EZR HNRNPR UQCR10 PSMD14 PFKP IFT25 CMSS1 MYL6 SH3BP5L ACTL6A NRIP3 GGH PITPNC1 PNO1 PSMA7 SLC16A1 BRCA2 CBX1 MFSD11 COQ2 DCBLD2 MKKS BCCIP MNAT1 STK17A MYBL1 IL7R FLNC CENPO TOMM40 CENPN RPN1 MYCBP DHFR SKA2 MET RFC3 TEX30 CHEK1 NUTF2 HAS2 ITGA6 PLG CDCA4 SMURF2 TPM1 MAP3K8 EIF2AK1 PLK4 RHOC CENPW EXOSC8 NME1 MYBL2 LYAR NUP85 C11orf24 PFN1 PDIA4 NUP93 PDLIM7 IPO4 COPS6 IFRD2 DCK NOP16 ID2 CEP78

Column: mmc2.xlsx-Supplementary_Table_S2-Unnamed_12
Caption: Supplemental Table S2
Genes (24): IFI44 IFIT2 MX1 HERC5 ISG15 IFIT1 RTP4 IFI27 DDX60 SAMD9 OAS1 STAT1 OAS3 IFI44L OASL RIGI RSAD2 CXCL10 OAS2 IFIT3 IFIH1 TAP1 HERC6 IFI6

Column: mmc2.xlsx-Supplementary_Table_S2-Unnamed_13
Caption: Supplemental Table S2
Genes (80): ITGA4 RAC1 ADAM9 IGFBP2 MMP1 FGD1 MARCKSL1 EPHA2 PXN ITGA3 COL6A1 COL3A1 COL1A2 COL8A1 NOTCH2 WNT2B ITGA5 MMP19 EPHB2 LAMB1 LAMA4 EPHB4 FN1 RHOA EPHB3 LRP1 ICAM1 ITGB5 IGFBP5 COL16A1 ITGB2 MMP14 IGFBP3 RHOQ IGF2R SPARC HSPG2 IGFBP4 TNC MMP2 MMP17 TNFRSF1A SMO EFNA5 ARHGDIA THBS2 SERPINE1 CTNNA1 CDH6 COL6A3 TCF7L2 BSG PAK2 TIMP1 ZYX ARHGAP1 DSP CD44 DVL3 JUP NEO1 CD59 ITGB3 SEMA3F RND3 PAK1 LRRC17 NID1 ITGB8 MTA1 DVL1 PLAT RHOG MMP11 WNT8B THBS1 VCAN RHOB MMP3 CTNNB1

Column: mmc2.xlsx-Supplementary_Table_S2-Unnamed_14
Caption: Supplemental Table S2
Genes (111): SLC1A3 TNFRSF1B SH2B3 FYB1 CTSC DAPK1 ARHGAP45 IL18 ARHGAP15 CASP1 FNBP1 RASSF2 FMNL1 CCL2 FCER1G RNASE6 CPVL GIMAP4 CYTIP CD8A VSIG4 CSF1R LYZ CCL5 FLI1 FCGR3A EVI2B CD84 IRAG2 HLA-DRB1 LCP2 SELL IL10RA OSBPL3 CD53 BTK RUNX3 TNFSF13B PLCG2 CORO1A HLA-DMA EVI2A LCP1 FGL2 AMPD3 CELF2 CTSL SAMSN1 FGR ALOX5AP MERTK IKZF1 ITGB2 CYBB IFI30 IL7R ARRB2 HCK PTPRC MYO1F ADA2 MNDA B2M NCF2 FCGR2A ADCY7 SAMHD1 MSN CCRL2 LAIR1 NCKAP1L FCGR2B CD33 HCLS1 LYN C3AR1 RUBCNL LY86 TLR2 SYK CXCR4 TBXAS1 LAPTM5 CD52 GPNMB SELPLG TNFAIP3 FPR3 DOCK2 LHFPL2 SP140 PLEK IFI16 NPL FCGR1A CTSS SLC7A7 NPC2 APOE CD86 GNPTAB RASSF4 MPP1 LST1 CD48 CD163 APOC1 LILRB4 PIK3CG C1orf54 WIPF1

Column: mmc2.xlsx-Supplementary_Table_S2-Unnamed_15
Caption: Supplemental Table S2
Genes (16): CD3G CD79B CD3D CD8A CD8B CD3E CD247 CD19 CD79A JCHAIN LTB CD14 CCL5 CD37 MS4A1 LCK

Column: mmc2.xlsx-Supplementary_Table_S2-Unnamed_16
Caption: Supplemental Table S2
Genes (41): CLEC3B ROBO4 PECAM1 PLVAP CDH5 LDB2 ESAM S1PR1 ECSCR VWF A2M ADGRA2 EMCN EBF1 JAM2 CNRIP1 CALCRL ADGRL4 LRRC32 GNG11 RGS5 APLNR COL15A1 ZNF423 KDR ADCY4 ENG PTPRB MYCT1 ADGRF5 TIE1 RHOJ TEK SPARCL1 EDNRB PDGFD ACVRL1 CLEC14A ITGA9 TM4SF18 GIMAP8

Column: mmc2.xlsx-Supplementary_Table_S2-Unnamed_17
Caption: Supplemental Table S2
Genes (14): HLA-DQA1 HLA-DMB HLA-DRB1 HLA-DQB1 HLA-DOB HLA-DOA HLA-DQB2 HLA-DPB1 HLA-DPA1 HLA-DMA HLA-DRB5 ADIRF HLA-DRA HLA-DQA2

Column: mmc2.xlsx-Supplementary_Table_S2-Unnamed_18
Caption: Supplemental Table S2
Genes (28): TCL1A TNFRSF17 CD19 MEF2C CR2 PNOC IGL QRSL1 SCN3A CCR9 OSBPL10 BACH2 CD72 BLNK SPIB MICAL3 HLA-DQA1 DTNB ABCB4 GLDC COCH MS4A1 SLC15A2 GNG7 BLK FCRL2 HLA-DOB BCL11A

Column: mmc2.xlsx-Supplementary_Table_S2-Unnamed_20
Caption: Supplemental Table S2
Genes (14): CD38 CD1D CD86 CD22 CD24 CD83 CD74 CD79B CD72 CD1C CD79A FCGR2B CD200 CD19

Column: mmc2.xlsx-Supplementary_Table_S2-Unnamed_21
Caption: Supplemental Table S2
Genes (17): CYP4F3 C1QB C1QA STAB1 ABCC3 LYVE1 TMEM119 APOE SIGLEC1 C1QC C5AR1 TLR7 TMEM37 MERTK MS4A7 MRC1 TREM2

Column: mmc2.xlsx-Supplementary_Table_S2-Unnamed_22
Caption: Supplemental Table S2
Genes (16): MERTK ABCC3 TREM2 APOE C1QC C1QA C1QB LYVE1 TMEM37 TLR7 SIGLEC1 STAB1 TMEM119 C5AR1 MS4A7 MRC1

Column: mmc2.xlsx-Supplementary_Table_S2-Unnamed_23
Caption: Supplemental Table S2
Genes (36): ZNF22 THUMPD1 ARHGAP8 TLE5 ZNF91 CDKN2AIP TMEM259 HAUS3 SRSF7 PF4 RBM3 PPP1R2 CAMLG GZMM PRR5 SLC16A7 CD8A DNAJB1 LEPROTL1 GADD45A ZFP36L2 SF1 TMC6 ZEB1 FLT3LG APBA2 PRF1 KLF9 ABT1 ZNF609 TBCC CD8B VAMP2 TSC22D3 KAT6A LIME1

Column: mmc2.xlsx-Supplementary_Table_S2-Unnamed_24
Caption: Supplemental Table S2
Genes (30): TIPARP H1-2 ABHD2 CLC ADGRE1 RRP12 SIAH1 KBTBD11 SYNJ1 TRMO THBS1 CAT IL5RA TKTL1 CCR3 KCNH2 TGIF1 CYSLTR2 EPN2 PTGDR2 SMPD3 THBS4 RCOR3 HES1 GALC RNASE2 MYO15B ACACB HRH4 CD101

Column: mmc2.xlsx-Supplementary_Table_S2-Unnamed_25
Caption: Supplemental Table S2
Genes (10): HLA-DMB HLA-DRB5 HLA-DPA1 HLA-DMA HLA-DQA1 HLA-DQB1 HLA-DRA HLA-DOA HLA-DPB1 HLA-DRB1

Column: mmc2.xlsx-Supplementary_Table_S2-Unnamed_26
Caption: Supplemental Table S2
Genes (31): RAP1GAP GUCA1A PREP PDXK SLC26A6 HS3ST2 FZD2 SYT17 TACSTD2 BLVRB VASH1 CD1C DCSTAMP NUDT9 PPARG CD1A MS4A6A LMAN2L CARD9 SLC7A8 CD1E FABP4 CD1B CH25H F13A1 CSF1R CLEC10A GSTT1 MMP12 CTNS ABCG2

Column: mmc2.xlsx-Supplementary_Table_S2-Unnamed_27
Caption: Supplemental Table S2
Genes (13): RSAD2 IFI27 IFI44 IFIT1 OAS2 OAS3 HERC6 IFIT3 ISG15 OAS1 OASL MX1 IFI44L

Column: mmc2.xlsx-Supplementary_Table_S2-Unnamed_28
Caption: Supplemental Table S2
Genes (62): ADAR ZFP36L2 GBP1 BTG1 BAG1 SKP1 TEAD4 CASP8 IFIT3 CYCS IL15RA PLOD2 EIF2B1 ISG15 HADH PRAME XRCC6 IRF1 MAP3K10 COL16A1 SRP9 HLA-B IFITM1 PSME1 HLA-E IFI35 PYHIN1 PSMB10 VAT1 PARP1 PML PHLDA1 PSMB8 C1S BAK1 SF3A1 TRIM21 ATP6V0B ICAM1 TAS2R5 CSRP3 ELK4 BBC3 IL6 CEBPD RBBP4 SRSF2 EPS15 PMAIP1 NMI RHOC HIF3A STAT1 BST2 FAS TAP1 SDCBP PPP3CA FOSL1 HADHB HLA-A VEGFC

Column: mmc2.xlsx-Supplementary_Table_S2-Unnamed_29
Caption: Supplemental Table S2
Genes (23): MAP2K6 ETV5 IFNG MAPK14 CD3D CXCR3 CD3G CD247 IL12A JAK2 MAPK8 CCR5 CD3E IL12RB2 TYK2 TRB STAT4 TRA IL18 IL12B JUN IL12RB1 IL18R1

Column: mmc2.xlsx-Supplementary_Table_S2-Unnamed_30
Caption: Supplemental Table S2
Genes (22): STAT5A LCK HRAS MAPK3 SOS1 ELK1 GRB2 FOS IL2RG CSNK2A1 JAK1 JUN IL2RB STAT5B JAK3 MAP2K1 IL2RA RAF1 SYK MAPK8 SHC1 IL2

Column: mmc2.xlsx-Supplementary_Table_S2-Unnamed_31
Caption: Supplemental Table S2
Genes (79): SPOCK2 CD48 NCKAP1L PLAC8 HLA-DMA IL7R CYTIP FCER1G MNDA SLC7A7 CXCL10 ARHGAP15 HCLS1 CD86 IDO1 HLA-E SLAMF8 AIF1 SLA CD2 ARHGAP25 LTB SEMA4D TNFRSF1B CCL5 IRF8 GMFG HLA-DMB RNASE6 LAMP3 LST1 PSMB9 IRF1 PLEK CD74 TYROBP EVI2B PTPRC SRGN GZMB LYN WARS1 CCR7 GZMA CXCL11 GBP1 HLA-DRA SELL TAP1 CTSS BTN3A3 PTPRCAP SIRPG HLA-F TNFAIP8 IL10RA STAT1 GPR65 CD53 CASP1 ADAMDEC1 ITGB2 LYZ C1QA CSF2RB FGL2 TNFAIP3 LAPTM5 CD3D GIMAP4 LCP2 TFEC LCK CXCL9 THEMIS2 BTN3A2 GZMK CD52 HLA-B

Column: mmc2.xlsx-Supplementary_Table_S2-Unnamed_32
Caption: Supplemental Table S2
Genes (58): HMGCL ASAH1 PLEK ADAMTSL2 NIBAN1 CEACAM5 CDK20 AOAH MUC4 KCNE3 EXT2 IGL CNIH3 MED13L PSMA6 TMSB4X TPD52 SLC4A3 TCEA2 C1QTNF3 ACOT8 CYTIP ERLEC1 OBSL1 USP51 GIMAP7 PRKN GNPTAB SULT1C2 CD38 ADRA2C CD53 RASL11B GASK1A TMEM74B EAF2 NQO2 RHOH PURB CLEC4E PRDM13 GSTT2 IFI6 PLA2G7 CD48 FKBP9 HSD17B11 CTSF WFDC10B TRIM45 SHROOM1 IL11RA SERP2 GPSM1 TRO PWWP3B TAGAP PABPC1

Column: mmc2.xlsx-Supplementary_Table_S2-Unnamed_33
Caption: Supplemental Table S2
Genes (13): IFIT3 OAS1 IFIT1 ISG15 RSAD2 IFI44 OAS3 MX1 DDX60 OAS2 IFI27 IFI6 IFI44L

Column: mmc2.xlsx-Supplementary_Table_S2-Unnamed_34
Caption: Supplemental Table S2
Genes (36): NMI UBE2L6 BST2 OAS2 PSME2 MX2 ISG20 IFIT1 PLSCR1 IFI44 IFITM3 XAF1 PARP12 HERC6 OAS3 IFI44L IRF7 RIGI MX1 IFI6 OAS1 IFIT5 IFIT3 SAMD9 USP18 SP110 IFITM1 RSAD2 DDX60 RTP4 HERC5 PSME1 IFI27 IRF9 ISG15 SHFL

Column: mmc2.xlsx-Supplementary_Table_S2-Unnamed_35
Caption: Supplemental Table S2
Genes (47): SELL CD48 GIMAP5 EVI2B KLRK1 GMFG ITK ARHGAP25 LTB LPXN FGL2 RAC2 CCR7 CSF2RB NCKAP1L CD3D SH2D1A SELPLG IRF8 IL10RA SRGN GZMK CD27 PTPRC LCK ARHGAP15 SASH3 SLA CORO1A IL7R CD247 HCLS1 INPP5D PIK3CD CD53 PRKCB GIMAP4 SAMSN1 NCOR2 GZMA CD2 IL2RG STAT4 PLAC8 SLAMF1 LCP2 CCL5

Column: mmc2.xlsx-Supplementary_Table_S2-Unnamed_36
Caption: Supplemental Table S2
Genes (44): DCLRE1C RPL31 COX7B RPL27 SERPINB6 TPI1 EIPR1 RPL35 UQCRB ATF4 STXBP2 JUN REL MICOS10 COX6C STAMBPL1 ATXN2L SESTD1 TIPIN TPP2 CFAP90 PRRC2B LSM3 RPL23 FGF9 QTRT1 CYP17A1 HSBP1 EEF2 RPS24 SLC19A1 TMA7 RPS6 RPS6KA2 NSUN4 ITGB2 MECOM RPL32 RPS21 ZC3H15 FAM162A TOMM34 RPL11 ANKRD28

Column: mmc2.xlsx-Supplementary_Table_S2-Unnamed_37; mmc2.xlsx-Supplementary_Table_S2-Unnamed_104
Caption: Supplemental Table S2
Genes (29): PTGS1 TPSAB1 ADCYAP1 SIGLEC6 CEACAM8 KIT HPGD CPA3 VWA5A MPO ELANE NR0B1 SLC18A2 CALB2 CMA1 PPM1H SCG2 MLPH MAOB PRG2 ABCC4 SLC24A3 HPGDS TAL1 TPSB2 HDC GATA2 MS4A2 CTSG

Column: mmc2.xlsx-Supplementary_Table_S2-Unnamed_38
Caption: Supplemental Table S2
Genes (45): ENPP2 SPARCL1 CIDEA AKAP12 CLDN5 PLPP1 LHFPL6 FABP4 CD36 GNG11 CAV1 C7 SRPX NDN JAM2 CDO1 ITM2A VWF ERG AQP1 TSPAN7 SLIT2 GPD1 CDH5 FHL1 IGFBP6 ABCA8 ADIPOQ SPRY1 LPL ACKR1 ADH1B CFD RBP4 LDB2 PECAM1 JAM3 PLIN1 LEP MEOX1 PROS1 SEMA3G CD34 AOC3 GPX3

Column: mmc2.xlsx-Supplementary_Table_S2-Unnamed_39
Caption: Supplemental Table S2
Genes (24): JCHAIN HLA-DQB1 VCAM1 PTGDS HLA-DPA1 PLTP IGLL1 CD74 C1QB TMEM176B SLCO2B1 IGL MAFB PECAM1 HLA-DQA1 CKAP2 NTN3 APOE HLA-DRA C1QA GPNMB CCL2 CD163 HLA-DRB1

Column: mmc2.xlsx-Supplementary_Table_S2-Unnamed_40
Caption: Supplemental Table S2
Genes (12): HLA-DMB SRGN HLA-DRB1 LCP2 PTPRC HLA-DRA HLA-DMA HLA-DPA1 HLA-DQA1 CD74 CTSS HLA-DPB1

Column: mmc2.xlsx-Supplementary_Table_S2-Unnamed_41
Caption: Supplemental Table S2
Genes (13): HLA-DRA HLA-DRB5 HLA-DMB HLA-DQA1 HLA-DPA1 HLA-DRB3 HLA-DPB1 HLA-DQB1 HLA-DRB1 HLA-DRB4 CD74 HLA-DMA HLA-DQA2

Column: mmc2.xlsx-Supplementary_Table_S2-Unnamed_42
Caption: Supplemental Table S2
Genes (47): IFI44 SP100 RSAD2 CCL5 USP18 ZBP1 NMI B2M OAS2 RIGI IRGM IFI35 UBA7 RTP4 SLFN13 IRF9 CXCL9 MX1 ADAR ZC3HAV1 XAF1 STAT1 BST2 PARP14 PARP12 GBP4 IRF1 CXCL10 IFIH1 GBP6 HELZ2 IFIT1 GBP7 GBP1 OASL ISG15 IL18BP PSMB8 LGALS3BP EPSTI1 STAT2 PSMB9 DDX60 IFIT2 CD274 BATF2 PARP9

Column: mmc2.xlsx-Supplementary_Table_S2-Unnamed_43
Caption: Supplemental Table S2
Genes (120): RRM2 KIF18A SOX11 NCAPG CDC45 MCM5 CDC7 MMP1 AURKB TPX2 MYBL1 CCNB2 CIAPIN1 TAF2 LRP8 STIL ACTR3B HJURP CRABP1 KIF14 CENPE TMPO CDC20 PLK4 PIR PTTG1 NEK2 CEP55 ZWINT KIF15 FBXO5 ACTL6A KIF4A CCNE2 GPSM2 CDK1 SKP2 BIRC5 RAD21 MTFR1 RFC4 UBE2C RAD54B PBK MKI67 DSCC1 RACGAP1 TARS1 ESPL1 EXO1 EIF4EBP1 CCNA2 SQLE BUB1B E2F8 ADGRG6 HSPA4L FOXM1 PRC1 NCAPD2 ASPM GINS1 PIMREG NMU SLC7A5 DONSON DEPDC1 CENPA KIF23 GTSE1 GGH SHCBP1 SPC25 FANCI FIRRM KIF11 NCAPG2 ERCC6L ANP32E TTF2 CDKN3 NDC80 AURKA MYBL2 KIF2C MCM10 CENPN TTK PDSS1 ATAD2 MCM4 PLK1 PRAME CENPU DLGAP5 TRIP13 ECT2 TK1 RAD51AP1 APOBEC3B OIP5 RNASEH2A GINS2 SMC2 TMSB15A HMMR CCNB1 CHEK1 PHLDA2 TOP2A FEN1 RFC3 MAD2L1 NUSAP1 CDC6 RAD54L LMNB1 EZH2 MELK NCAPH

Column: mmc2.xlsx-Supplementary_Table_S2-Unnamed_44
Caption: Supplemental Table S2
Genes (81): CD8A CD96 SELL FCN1 POU2AF1 GZMB CD37 TNFRSF17 GIMAP6 RIPOR2 SIRPG CD27 SP140 PSTPIP1 CCDC69 CXCL13 VNN2 IRAG2 CXCL9 IPCEF1 CCR2 ITK LGALS2 AIM2 CD2 DOCK2 MS4A1 PTGDS BANK1 TRAT1 TNFRSF1B RHOF IL2RB CD247 LTB DOCK10 GPR18 PTPRC PRF1 UBASH3A GZMA PLCL2 CD69 STAP1 BCL11B LAX1 IL7R CCR7 IL21R FLI1 FYB1 CD3G SLAMF1 PLAC8 KLRK1 EVI2B CD7 IL2RG GPR171 TCL1A KLRB1 SH2D1A ICOS PTPRCAP CD79A CD19 CCL19 SEMA4D CTSW NCF4 LCK ITGA4 CD52 CYTIP GZMK CRTAM JCHAIN P2RY14 PPP1R16B TRAF3IP3 PRKCB

Column: mmc2.xlsx-Supplementary_Table_S2-Unnamed_45
Caption: Supplemental Table S2
Genes (77): POU2AF1 BCL2A1 IDO1 ISG20 PSMB9 LAMP3 LILRB2 SLAMF8 IL2RG LAG3 LCK SAMSN1 CCR7 RTP4 CTSS PLAC8 IFNG SEL1L3 ADAMDEC1 CXCL11 LYN BIRC3 CCL18 TNFRSF17 UBD CXCL10 SLAMF7 SELL PTPN7 CD86 CXCL9 IL15 CXCL13 AIM2 CYBB CCL19 CXCR6 FYB1 GPR18 IRF1 FCN1 BTN3A3 CD19 TRAT1 GZMH GZMB CRTAM CYTIP GNLY CCL5 CD69 ICOS CD3G PIM2 ZBED2 CCL8 TFEC SP140 CD8B GBP1 NKG7 PLA2G7 GPR171 CLEC7A IGSF6 CD79A RUNX3 CCL13 IL32 CTSC NPL CD38 WARS1 GZMK ITK TAP1 VNN2

Column: mmc2.xlsx-Supplementary_Table_S2-Unnamed_46
Caption: Supplemental Table S2
Genes (33): CDC5L ALDH1B1 ADARB1 LDB3 PSMD4 FGF18 PRX MAPRE3 FUT5 SGMS1 PPP4R3A SPN APBB2 XCL2 FZR1 XCL1 TINAGL1 MCM3AP PDLIM4 TBXA2R ATL2 ZNF205 BCL2 NCR1 IGFBP5 ZNF747 GAGE2A TRPV6 SLC30A5 KANK2 ZNF528 MRC2 TCTN2

Column: mmc2.xlsx-Supplementary_Table_S2-Unnamed_47
Caption: Supplemental Table S2
Genes (87): ETV7 HERC6 RFX5 PIM2 BIRC3 GZMK LAPTM5 CTSC UBD SECTM1 IFIT3 RSAD2 PSME1 CYTIP VAV1 PTPN7 RASGRP1 IDO1 CCRL2 CLEC4A REC8 ADAMDEC1 CD40LG IFI6 GPR171 LAMP3 IRF1 IFITM1 CD48 IFI30 LAG3 KLRC3 PLA2G7 GPR183 ZC3HAV1 GLRX IL18 SP140 MX2 ITGB2 RIGI IFI44L SH2D1A RAB8A STAT1 FASLG GPR18 SNX10 CCL8 HERC5 KLRK1 CXCL9 MX1 NMI BTN3A2 STAT4 BST2 CXCL11 EBI3 TRAF3 LILRA4 IFIT5 LYZ RTP4 TFEC CD69 IRF8 ARHGAP15 IGSF6 FGL2 SPOCK2 CCL5 HCLS1 CXCL10 P2RX5 CD3G CD2 PLAC8 DNAL4 APOC1 ADA2 ISG15 DDAH2 TAP1 TRIM22 EFNA1 ACP5

Column: mmc2.xlsx-Supplementary_Table_S2-Unnamed_48
Caption: Supplemental Table S2
Genes (18): NCALD ITM2A NCOR2 CD6 CD28 PRKCQ CD3G SH2D1A LCK CD2 CD3D TRA GIMAP5 SKAP1 BCL11B CD96 CD3E TRAT1

Column: mmc2.xlsx-Supplementary_Table_S2-Unnamed_49
Caption: Supplemental Table S2
Genes (24): PHF10 YME1L1 RPA1 BORA NUP107 ATF2 SLC25A12 ASF1A LRBA ITM2A PPP2R5C UBE2L3 TRA SEC24C ANP32B NAP1L4 DDX50 BATF CD28 FAM111A SRSF10 ICOS FRYL GOLGA8A

Column: mmc2.xlsx-Supplementary_Table_S2-Unnamed_50
Caption: Supplemental Table S2
Genes (170): LINS1 CD3D CEP41 DISC1 DUSP2 AOC1 S100A10 DUSP16 LCP2 ITGA6 HSPA1L UPP1 CD3G CD2 CD3E DOCK9 FHIT WWP1 CD5 FYN LEPROTL1 PKM KLRG1 SORL1 PRKCQ IL32 TNFSF8 HOXB2 APBA2 ACTN1 GBP1 PDE4D PCSK5 IL7R RORA ADA ATP1A1 STAT4 LRIG1 LIMA1 IL18R1 MAN1C1 SPEG MPP7 MAL SELPLG SATB1 GBP2 TRAT1 CD6 TSEN54 DNASE1L3 PRKCI SYNE2 GABARAPL1 TRA MAPKAPK5 GATA3 PRSS1 PXN FBLN5 ATP13A4 VIPR1 IL6ST PRKCA MAP7D1 LDHB DPP4 BIN2 NSG1 CDC14A LAT CD247 CTSW FLT3LG BEX3 IFITM1 GIPC1 GPSM3 ITK RETREG1 KLRB1 MATN2 MGAT4A SLFN5 RBMS1 LCK TESPA1 RSU1 INPP4B PLAAT4 KLRC4 PTGER2 LPIN2 RAB43 TRABD2A APBB1 GALT TOMM40 AKTIP NPTXR RNF213 CAMK4 ARL4C CEP85L AQP3 STING1 NAP1L5 C15orf62 LYAR SYT1 TACC3 OLAH CCL5 NPDC1 LPAR2 CCND2 TIAM1 RMDN1 TRGC1 SPOCK2 SH2D1A SLC35D2 MRPL27 SLC39A8 PIK3R1 TXK TNFAIP3 NELL2 ITPKB FYB1 CISH TNFRSF25 TOB1 PDE9A EEIG1 DNAJB1 CD28 ITM2A SNPH JAKMIP1 TCF7 RASGRP1 PCYT2 RGS10 BCL11B CAPZB NOL4L S100A8 LEF1 MYBL1 SOCS3 LPAR6 ID2 TNIK SLCO3A1 PIK3IP1 ANXA1 ZAP70 RTKN2 MLLT3 NR4A2 WNT10B BUB1B MEN1 SBK1 OSBP2 ACVR2B RUNX2 GZMK

Column: mmc2.xlsx-Supplementary_Table_S2-Unnamed_51
Caption: Supplemental Table S2
Genes (28): HLA-DRB3 CD3G HLA-DPA1 GZMH HLA-DMA CXCL10 CIITA HLA-DOA HLA-DRB4 HLA-DQB2 LAMP3 HLA-DRB1 HLA-DOB CXCL11 CD74 IFNG PRF1 ZAP70 HLA-DQB1 CD2 HLA-DRA CCL8 HLA-DPB1 GZMB HLA-DRB5 CD8A HLA-DQA1 TNF

Column: mmc2.xlsx-Supplementary_Table_S2-Unnamed_52
Caption: Supplemental Table S2
Genes (24): CD8A HLA-DOB HLA-DRB3 CD2 ZAP70 HLA-DRB5 HLA-DQA1 HLA-DRB1 CD74 GZMB HLA-DQB1 HLA-DPB1 HLA-DMA TNF CD3G IFNG HLA-DQB2 GZMH HLA-DPA1 CIITA HLA-DOA HLA-DRB4 HLA-DRA PRF1

Column: mmc2.xlsx-Supplementary_Table_S2-Unnamed_53
Caption: Supplemental Table S2
Genes (21): LCK SELL YME1L1 CD3D PTPRC IL10RA EVI2B ITK GZMK CD27 CD2 PLAC8 CORO1A CD53 CD52 IL23A SAMSN1 ARHGAP25 CD48 LAPTM5 NCOR2

Column: mmc2.xlsx-Supplementary_Table_S2-Unnamed_54
Caption: Supplemental Table S2
Genes (34): REPS1 ATF7IP NFATC3 STX16 FYB1 CEP68 DOCK9 CASP8 CDC14A CYLD USP9Y AQP3 SLC7A6 SNRPN PHC3 TXK IFT38 NEFL TIMM8A KLF12 POLR2J2 KMT2A CREBZF FOXP1 PSPC1 TRAF3IP3 HNRNPH1 PCNX1 ATM MAP3K1 INPP4B PCM1 ST3GAL1 RPP38

Column: mmc2.xlsx-Supplementary_Table_S2-Unnamed_55
Caption: Supplemental Table S2
Genes (32): CHI3L2 PVALB THADA MYO7A LDLRAD4 CDK5R1 STK39 TSHR TOX ST8SIA1 B3GAT1 MAGEH1 ZNF764 PTPN13 MAF CXCR5 POMT1 ELAPOR1 CXCL13 SIRPG ICA1 PDCD1 HEY1 CHGB MYO6 SLC7A10 KCNK5 SMAD1 SH3TC1 MRTFB H4C12 PASK

Column: mmc2.xlsx-Supplementary_Table_S2-Unnamed_56
Caption: Supplemental Table S2
Genes (15): TGIF1 COL1A1 FN1 TGFBR1 TGFB1 TGIF2 SPARC TGFB3 SERPINE1 MMP9 THBS1 TGFBI CCN2 TAGLN TGFB1I1

Column: mmc2.xlsx-Supplementary_Table_S2-Unnamed_57
Caption: Supplemental Table S2
Genes (26): CENPF BIRC5 SNRPD1 MICAL2 LIMA1 AHI1 GATA3 PHEX EVI5 PMCH HELLS DHFR LAIR2 MB GSTA4 SLC39A14 SMAD2 CDC25C PTGIS NEIL3 IL26 ADCY1 CDC7 WDHD1 CXCR6 ANK1

Column: mmc2.xlsx-Supplementary_Table_S2-Unnamed_58
Caption: Supplemental Table S2
Genes (116): MT-ND4 SPARCL1 TGFB2 A1CF LRR1 SPAG9 HPCAL1 CHPF SULF1 ZIC2 CCBE1 CFAP74 AFF3 GUF1 TP63 CXCL14 TLR2 JAKMIP3 NPM2 IDO1 NR4A3 SIMC1 KRT6A PGPEP1 TNS4 RGMA GARIN1B BMPR1B HMBOX1 CCL2 PER1 ELSPBP1 TAFA4 ZBED2 EGFL6 TMEM139 TENM2 EYA4 SPACA1 LAMC2 PFKFB3 CDK4 APOLD1 HBB ABI3BP LTBP2 MRTFB ZNF713 CCN1 TMCC2 TNFSF15 CD86 CACHD1 TIPARP UGT2B17 EFEMP1 LAMA3 ARID3A BMPER HDC KRT6C NODAL LRRC2 VMP1 GJB5 DSC3 ADAMTS9 MSMB DMBT1 PML YPEL4 CLEC4M THBS1 ELANE SAA4 FABP4 F3 FPR1 ADH1A PER2 HOXB13 DST PITX1 CSF3 PNLIPRP2 CAPN6 FRZB OSR2 VPS18 SPDYE8 S100A8 OGN TMC5 KRT34 LUM COL17A1 FBLN1 IL13RA2 HMGA1 CTSK DICER1 RGS22 APOH IL1B MUC5B PDGFRL TREM1 CCN2 INHBA BAALC PPP6R1 TFPI2 KRT6B FAP COX7B PCDH8

Column: mmc2.xlsx-Supplementary_Table_S2-Unnamed_59
Caption: Supplemental Table S2
Genes (23): IFITM1 OAS1 ISG20 IFI16 IFI27 IFI44 OAS2 OAS3 RTP4 IRF1 ISG15 MX2 IRF3 SP110 STAT1 IFI30 IFRD1 IRF9 IFITM3 OASL MX1 IFIT2 IFNB1

Column: mmc2.xlsx-Supplementary_Table_S2-Unnamed_60
Caption: Supplemental Table S2
Genes (54): RASGRP2 BACH2 LTB P2RX5 UGT1A8 CD79B IL4R FCGR2B PNOC LY86 RALGPS2 BRAF PTPRCAP CD69 FRK CD72 MEP1A CD19 FCRL2 CD22 BEND5 CXCR5 GPR18 NIPSNAP3B ZNF286A STAP1 IRF8 NMBR ABCB4 SLC12A1 TCL1A HLA-DOB FCMR MS4A1 SIK1 CD180 CD1C BCL7A EAF2 FCER2 CR2 P2RY14 VPREB3 RUBCNL PSG2 MICAL3 CD79A ADAM28 CD37 BLK HHEX SPIB SELL BANK1

Column: mmc2.xlsx-Supplementary_Table_S2-Unnamed_61
Caption: Supplemental Table S2
Genes (56): SIK1 TMEM156 IFNA10 GNG7 CD22 CD79B PNOC SP140 PTPRCAP BACH2 AIM2 RIPOR2 HHEX CD19 BANK1 FRK CD1C SIT1 CD79A TNFRSF17 ADAM28 SPIB BLK NPIPB15 FCRL2 MBL2 TRAF4 RALGPS2 STAP1 HLA-DOB CD180 SLC12A1 TNFRSF13B FCGR2B CD69 RASGRP2 CXCR5 ZBTB32 MS4A1 FCMR ALOX5 RUBCNL CR2 IRF8 NMBR CD27 CD72 CCR6 P2RX5 IL7 VPREB3 CD37 LTB DENND5B GPR18 LY86

Column: mmc2.xlsx-Supplementary_Table_S2-Unnamed_62
Caption: Supplemental Table S2
Genes (39): ST6GALNAC4 KCNA3 DENND5B CD27 ABCB9 FCRL2 PNOC RASGRP3 MANEA HLA-DOB CCR10 TNFRSF17 SPAG4 PAX7 MZB1 KCNG2 GPR25 MAN1A1 RGS13 UGT2B17 AMPD1 MROH7 ZNF165 REN EAF2 CD38 GNG7 TOP6BL P2RX5 ANGPT4 MAST1 H2AC8 ZBP1 SIK1 CD79A LIME1 TMEM156 TGM5 PDK1

Column: mmc2.xlsx-Supplementary_Table_S2-Unnamed_63
Caption: Supplemental Table S2
Genes (62): RASA3 TCF7 LIME1 CD69 DUSP2 GZMK NCOR2 MAP9 SH2D1A KLRK1 CD247 CD96 UBASH3A LTB CST7 CD6 GZMA LCK PRF1 GPR171 CD3D TRAT1 ICOS CD8B CD7 KLRF1 KLRC3 CTSW GZMH KLRD1 CD8A BCL11B DPP4 MAP4K1 KLRC4 LEF1 ZAP70 PVRIG NCR3 CRTAM PTPRCAP CCL5 CD3G FCMR DSC1 CD27 GNLY NKG7 PTGDR IL7R GZMM KLRB1 GRAP2 ITK LY9 PIK3IP1 SIRPG CD2 CD3E GZMB LAG3 FLT3LG

Column: mmc2.xlsx-Supplementary_Table_S2-Unnamed_64
Caption: Supplemental Table S2
Genes (47): RASGRP2 GAL3ST4 EPHA1 RADX CD3D LEF1 TCF7 ZAP70 FCMR LTB CMKLR2 IL7R LAT LIME1 WNT7A LCK ANKRD55 CD247 BCL11B FLT3LG CD2 TRAT1 MAP9 DSC1 VILL GALR1 CD27 DPP4 ICOS CCR7 ZNF324 GRAP2 SIRPG MAP4K1 MAP4K2 ACAP1 SH2D1A ITK CD7 GZMM LY9 SERGEF UBASH3A CD40LG PGGHG NCOR2 CD3G

Column: mmc2.xlsx-Supplementary_Table_S2-Unnamed_65
Caption: Supplemental Table S2
Genes (57): FLT3LG RASA3 CD7 PTGER2 NCOR2 CD247 GPR25 CD40LG GZMM CTSW LEF1 TRAT1 CD6 KLRB1 IL7R LCK RPL10L ZAP70 CD28 CD3D CD4 CCR6 CD3E BCL11B FCMR PBXIP1 LIME1 CCL5 PTPRCAP CD27 FBXL8 ICOS ITK DGKA CD2 RCAN3 GPR171 CD69 GZMA CD96 CD3G GRAP2 TCF7 SIRPG LY9 LTB EPB41 GZMK ST8SIA1 ETS1 NKG7 SH2D1A UBASH3A CTLA4 ZFP36L2 DPP4 RASGRP2

Column: mmc2.xlsx-Supplementary_Table_S2-Unnamed_66
Caption: Supplemental Table S2
Genes (40): CXCL13 CD3D IL4 CDC25A CD40LG GPR19 LTA GPR171 TRAT1 SH2D1A IFNG CD7 SKA1 NCOR2 IL2RA UBASH3A LAG3 CD3G ICOS CSF2 CD247 CD2 IL17A CCL20 IL3 ORC1 CD28 DPP4 TNIP3 CD6 IL12RB2 NKG7 LCK GZMB PMCH IL26 IL9 RRP9 CTLA4 TNFRSF4

Column: mmc2.xlsx-Supplementary_Table_S2-Unnamed_67
Caption: Supplemental Table S2
Genes (52): CD2 IL21 FCMR RGS1 CD7 CXCL13 GZMM CD247 SIK1 LAT SLC7A10 CTLA4 ZBTB10 MAP9 CD69 DGKA LTA GPR19 TRAT1 UBASH3A PTPRCAP TRIB2 ITK TNFRSF4 PGGHG ST8SIA1 ZAP70 CHI3L2 CXCR5 PASK CA8 MAP4K1 SH2D1A FZD3 TSHR PVRIG BCL11B FOSB CD3D LAG3 LEF1 ICA1 KLRB1 NCOR2 CD40LG CD27 CD3G TCF7 PDCD1 SIRPG LCK ICOS

Column: mmc2.xlsx-Supplementary_Table_S2-Unnamed_68
Caption: Supplemental Table S2
Genes (59): UBASH3A RCAN3 CLEC2D GPR19 TYR BCL11B MBL2 IL2RB MAP4K1 IL2RA CD2 LILRA4 FRMD8 CD6 LAIR2 TRAT1 NCOR2 CD5 PTPRG GZMM PCDHA5 SKAP1 SEC31B BARX2 HIC1 CD27 CD28 NTN3 CD247 ITK GPR171 KIRREL1 SSX1 EFNA5 CD4 CD3E SH2D1A FOXP3 DGKA SPOCK2 ZAP70 CD96 CTLA4 PTGIR LCK PMCH NPAS1 LTB CD3G CD70 PLCH2 CD3D SIT1 RYR1 DPP4 CMKLR2 SIRPG CEMP1 ICOS

Column: mmc2.xlsx-Supplementary_Table_S2-Unnamed_69
Caption: Supplemental Table S2
Genes (54): BFSP1 TCF7 CD247 PVRIG GYPE CDH12 PTGDR BRSK2 LHCGR GZMM CD2 IL2RB SH2D1A CXCR6 SIT1 GFI1 ZNF442 CD3G CCL5 MAGEA11 CD244 SKAP1 GNLY PLEKHG3 KLRK1 CCR5 DUSP2 UBASH3A KLRD1 LY9 CD3D GPR18 GZMA LAG3 VNN2 PRF1 KLRG1 COLQ CD8A CST7 GZMK IL18RAP GPR171 GZMB CD160 CD300A GZMH CD8B KLRB1 SCN9A MAP4K1 SIRPG LAT LCK

Column: mmc2.xlsx-Supplementary_Table_S2-Unnamed_70
Caption: Supplemental Table S2
Genes (55): CD2 MS4A3 CDHR1 ELANE IL2RB IL18R1 PTGDR ZAP70 TBX21 SH2D1A GZMK GZMM GZMH CD244 S1PR5 GNLY PLEKHF1 TXK IL12RB2 LCK BPI CD96 GZMA CD160 NME8 NAALADL1 PVRIG DEFA4 KLRD1 CD7 IL18RAP GFI1 KIR2DL1 PRR5L PRF1 MGAM CTSW TEP1 KIR3DL2 CST7 CCL5 ZNF135 GZMB NKG7 PTPRCAP TTC38 KLRC3 KLRK1 KLRB1 KLRF1 CD247 KLRC4 CEACAM8 CAMP AZU1

Column: mmc2.xlsx-Supplementary_Table_S2-Unnamed_71
Caption: Supplemental Table S2
Genes (58): IL18RAP GPR18 IL2RB NKG7 APOL6 CCL4 CDK6 KLRF1 CD96 GZMB GNLY GZMA NAALADL1 CTSW KIR3DL2 TXK IL18R1 GPR171 LCK CD244 SOCS1 KLRC3 PVRIG S1PR5 DPP4 PRR5L APOBEC3G GZMH CCL5 GRAP2 LTA PTGER2 TBX21 KIR2DS4 CCND2 PTPRCAP ZAP70 KIR2DL4 CD69 CSF2 CST7 PRF1 IFNG CD247 GZMM KIR2DL1 OSM FASLG TNFSF14 IL12RB2 CD7 NCR3 PTGDR KLRD1 KLRK1 SH2D1A LTB KLRB1

Column: mmc2.xlsx-Supplementary_Table_S2-Unnamed_72
Caption: Supplemental Table S2
Genes (52): C5AR1 AIF1 SLC15A3 GASK1B FPR1 IGSF6 CDA AQP9 LST1 LILRA2 CFP CD68 NFE2 CREB5 FES MEFV RNASE6 CD33 TLR7 ASGR2 FOSB CSF3R BST1 RNASE2 PADI4 TLR2 NCF2 TLR8 LILRB2 LILRA3 VNN2 HPSE APOBEC3A S100A12 MS4A6A UPK3A FCN1 CLEC7A HCK MNDA HNMT ASGR1 CCR2 CLEC4A P2RY13 FZD2 CHST15 CD1D NOD2 VNN1 NLRP3 HK3
